Paper: PMC12266757 (part 2 of 2)
Gene lists read by software from the paper's tables and supplementary files (Rummagene). Names were converted to human gene symbols, whatever the organism studied; row order is not kept.

Column: ACEL-24-e70075-s006.xlsx-Pan-Aging-Unnamed_0
Genes (329): ABCD4, ABHD14B, ACAD10, ACOT7, ACSS3, ADAMTS3, ADAMTS6, ADAMTSL4, ADGRL2, ADRB2, AGK, AK8, AKT2, ANXA4, ANXA5, AOX1, ARAP1, ARSK, ASAP3, ASIC1, ATP2B1, ATP6V1C1, B4GALNT1, BAIAP2L2, BHLHE41, BLM, BSN, BTN3A3, BZW2, C1QBP, C1RL, C2CD2L, C8orf58, C9orf40, CACNA1A, CAPG, CAPS2, CARS2, CCDC191, CCNB1, CCT4, CCT8, CD14, CDC123, CDC14B, CDC42SE2, CDH6, CDK5, CDK7, CDK8, CDKN2D, CEBPD, CEP15, CGREF1, CHDH, CHRDL1, CHSY3, CISD2, CKAP2, CKS2, CNOT7, COL16A1, COL24A1, COPS3, CORO1A, CORO6, CREB3L1, CREBRF, CRYAB, CSE1L, CSF1, CUL2, CXCL14, CXCL8, CYCS, CYP27A1, DCTPP1, DCUN1D5, DENND2D, DHPS, DHX58, DLG3, DNAJB4, DPF1, DRC3, EBNA1BP2, ECM1, ECT2, EDNRA, EFS, EFTUD2, ELOC, ELOVL6, EML3, ENC1, EPS8L2, ERBB2, EVC2, F8, FAM117A, FAM216A, FAR2, FARSB, FBN2, FBXL12, FBXL2, FBXO17, FJX1, FKBP3, FNBP1, FOXO1, GALNT1, GAS2L3, GDI2, GEMIN2, GEMIN8, GLRX3, GNAZ, GPR3, GPRIN1, GRAMD1B, GSKIP, GUSB, H2AZ1, HAS2, HMGA1, HMGB3, HPRT1, HSD3B7, HSF4, IDNK, IER3IP1, IFFO2, IFI35, IL11RA, ING2, INPP5F, IQCN, ISOC1, ITGB8, KANK1, KATNIP, KBTBD8, KCNS3, KIAA1614, KIF15, KIZ, KLF15, KNSTRN, KPNA2, LGALS9, LRMDA, LRRC49, LRRN3, LSS, LTBR, LXN, LYPLA1, MAD2L1, MAP9, MET, MEX3A, MFSD6, MGAT5B, MINDY1, MINPP1, MKKS, MLF1, MMD, MMP16, MOB4, MR1, MRPL3, MRPL35, MRPL42, MRPS35, MRS2, MYO1E, N4BP2L1, NAPG, NDUFAF5, NEK11, NEK9, NETO2, NIPA1, NPM3, NRIP3, NRXN2, NT5E, OLA1, ORC3, ORC4, PARD3B, PDCD10, PDE4D, PDGFRB, PDK3, PDLIM4, PDS5B, PEG10, PGAM5, PHKG1, PHLDA1, PHYKPL, PIK3CB, PIK3IP1, PLAAT3, PLCB1, PLD2, PLEKHB2, PLK2, PLPPR4, PML, PNMA8A, PNRC2, POC1A, POLE3, PPIL1, PPP1R3B, PRDX3, PRKAA2, PRMT6, PRX, PSMA1, PSMC6, PSMD14, PSPH, PTGER3, PTGES3, PTGS2, PTPRE, PTPRF, PTS, RABIF, RAD51AP1, RAN, RANBP6, RAP1GAP2, RAP1GDS1, RASD1, RASSF2, RAVER2, RGS2, RGS4, RIPK2, ROM1, RPS6KA6, RSL24D1, RTL9, SEPTIN4, SERPINB1, SERPING1, SFXN1, SGK3, SLC25A17, SLC25A45, SLC27A1, SLC38A12, SLC46A3, SLC48A1, SLC4A1AP, SLC9A8, SMARCD2, SNED1, SNRPB2, SOX6, SPATA18, SSTR1, STAT2, STK39, STOM, STRIP2, STX1A, SUMO1, TAF9, TCEA3, TCF7L2, TFB2M, TGFB3, THOC3, TIPE1, TIPRL, TLR4, TMBIM1, TMEM220, TNS2, TNXB, TOB1, TOMM70, TP53INP2, TRAF3IP2, TRIM4, TRMT10C, TRPV3, TSPAN13, TTC7A, TTLL3, TUBA1B, TUBG1, TYMP, UBASH3B, UBE2N, UBE2S, UBE2T, UBE2V2, USP30, VASN, VBP1, VCPKMT, VDAC3, VPS29, VWCE, WDR81, XPC, XTBD1, ZC3H15, ZCCHC24, ZFP36L1, ZFP69B, ZHX2, ZIC1, ZIC4, ZNF395, ZNF417, ZNF473, ZNF487, ZNF518B, ZNHIT3, ZWINT

Column: ACEL-24-e70075-s006.xlsx-Fibroblast-Unnamed_0
Genes (331): ABHD14A, ACE, ACOX2, ACP5, ACSS1, ADARB1, ADCY9, ADRA2A, AFF2, AKR1C3, ANP32E, APOLD1, ARHGEF39, ARHGEF5, ASF1B, ASPA, ATAD5, ATP8B2, ATP8B3, AURKB, BATF3, BCL2L12, BICC1, BIRC5, BORA, BRINP1, BRIP1, BUB1, BUB1B, BUB3, C1QTNF2, C21orf58, C5orf34, CABLES1, CADPS, CCDC134, CCDC14, CCDC15, CCDC150, CCDC77, CCN5, CCNB2, CCNE2, CD58, CD9, CDC25C, CDC45, CDCA3, CDCA4, CDCA5, CDCA7, CDIPT, CDKN3, CDT1, CELF2, CENPA, CENPH, CENPI, CENPK, CENPU, CEP126, CEP70, CEP85, CFD, CHAF1B, CHTF18, CIMAP1B, CKAP2L, CKLF, CLEC2A, CLMB, CMTM7, CNOT12, COL7A1, COMP, CRY2, CYB561, CYB561D1, DCN, DDX11, DEPDC1B, DLGAP5, DNA2, DOK4, DONSON, DPP4, DSEL, DTL, DUS4L, E2F2, E2F7, E2F8, ECM2, EFCAB13, EFNB1, ELAPOR2, EME1, ENPP4, EPOR, ERBB3, ERI2, ESCO2, ESM1, ESPL1, EXO1, EXOSC8, FAM107B, FAM111B, FANCA, FANCD2, FANCI, FANCL, FBLN5, FCRLA, FEZ1, FGF13, FGF7, FGF9, FNDC1, FOXE1, FTO, GASK1B, GDPD5, GEN1, GID4, GINS2, GMNN, GPC2, GPR153, GREM2, GYPE, H2AC11, HAND2, HAT1, HDAC5, HDAC9, HJURP, HMGN1, HMGN2, HMMR, HOXA1, HOXD10, HOXD9, HROB, IL20RB, INSYN1, IQCE, IRS2, IRX5, ISM1, ITGB3BP, ITGB5, JDP2, KCNK15, KCTD2, KIF11, KIF22, KIF24, KRABD1, KRT15, KRT16, KRT34, LAMA4, LARGE1, LBH, LRRC15, LRRC2, LRRN4CL, LSAMP, LY6K, MAGOHB, MARCHF3, MARCHF8, MARVELD1, MC4R, MCM8, MEDAG, MELK, METTL3, MFAP4, MGME1, MND1, MPZL1, MST1R, MT1E, MT1F, MT2A, MTFR2, MTHFD2L, MTSS2, MXD3, MXRA5, MYBL2, MYEF2, MYPN, NAALADL1, NASP, NDC80, NEIL3, NFE2L3, NFIX, NPM1, NT5DC2, NUF2, NUP37, NUP88, ORC1, ORC5, OSGEPL1, PACC1, PASK, PAX3, PAXBP1, PBK, PBX1, PCDH18, PCDHGA9, PCDHGB7, PCLAF, PCNA, PCNX2, PDE1A, PEX26, PHETA2, PIEZO2, PJA1, PLAC9, PLAUR, PLEKHA4, PLEKHO2, PLK1, POC1B, POLA2, POLE2, PREX1, PRIMPOL, PRKD1, PRKG1, PRKN, PSG5, PSRC1, PTBP2, PTGIS, PTTG1, RAB11FIP3, RAB31, RABGGTB, RAD51, RAD51B, RAD54L, RCAN1, RCAN2, REEP4, RETSAT, RFTN1, RHPN2, RIN2, RIPK4, RLIG1, RNASEH2A, RNF135, RPF1, RPL22L1, RPL39L, RPS6KA1, RRM2, RTKN2, SCN9A, SELENOP, SEMA3D, SEPTIN11, SGCA, SGO1, SH3BP1, SIPA1L3, SKA1, SKA3, SLC35F6, SLC41A3, SLC49A3, SLC71A1, SMARCA2, SNX18, SNX21, SPAG5, SPC24, SPC25, SSR3, ST6GALNAC6, ST7L, STAMBPL1, STAT6, STMN2, SUV39H1, SVIP, SYTL4, TAFA5, TBCK, TDP1, TEDC2, TESMIN, TGFBR2, THAP10, THRA, THRB, TIPIN, TLCD4, TMEM106C, TMEM119, TOP2A, TOR4A, TRIM59, TRIM8, TROAP, TSPAN3, TTK, TWIST2, TYMS, UHRF1, VDR, VGLL4, WNT2B, XPNPEP2, XRCC2, ZBTB47, ZER1, ZIK1, ZMYND8, ZNF436, ZNF503, ZNF521

Column: ACEL-24-e70075-s006.xlsx-Pan-Neuronal-Unnamed_0
Genes (318): ACAP1, ACTR10, ADAMTS19, AFAP1L2, AGGF1, ALDH3B1, ANKRD50, ANP32B, APC, ARHGEF9, ARSB, ASAP2, ASIC3, ASPRV1, ASXL3, ATXN10, ATXN7L3B, AZGP1, AZIN1, B4GALT2, B4GALT5, B4GALT6, BCHE, BDNF, BEND4, BEST1, BLTP3B, BRINP1, BTN2A1, BZW1, C1orf162, C2CD2, C5, C6orf120, CALN1, CAPS, CARHSP1, CARNMT1, CATSPER2, CBLN1, CCDC85A, CCNA1, CCSER2, CCT2, CCT5, CDH10, CDH8, CDK5R2, CEACAM19, CELSR1, CENATAC, CEP126, CERS6, CERT1, CHI3L1, CHL1, CHP1, CHST3, CKMT2, CMAS, CNTN1, CNTN4, COL11A1, COL15A1, COLQ, COPS4, COPS8, COQ2, CP, CPEB1, CPNE1, CRMP1, CRTAP, CSNK1A1, CSNK2A1, CTNND2, CUX2, CXCL12, CXXC4, DAB1, DCAF7, DCLK1, DCX, DGKB, DHODH, DHRS12, DLAT, DMXL2, DNAJA1, DNAJC27, DNER, DOK6, DYNC1LI1, EAF1, EEIG2, EHBP1, EIF2S1, EIF4G2, EPHA5, EPHA7, EPS15, ERC2, ERCC5, EVA1C, FAM53C, FBLN2, FGF13, FKBP5, FYTTD1, GALNTL6, GDE1, GGT1, GNB1, GPAT2, GPR26, GRIK3, GRIN3A, GSDMB, GSG1L, GSK3B, HAPLN1, HCCS, HDIP1, HHATL, HOMER1, HSPA8, HSPBAP1, HSPH1, IARS1, IFNLR1, IGF1, IL4R, ITGA2B, ITGB4, ITPKB, IZUMO4, KCNA6, KIF19, KIF21B, KIF26B, KIF2A, KIF3A, KIF3B, KIF3C, KLHL1, KLHL13, KLHL8, LARGE1, LAS1L, LASP1, LBH, LDAF1, LEMD2, LGI2, LGI4, LIMK2, LRRC32, LRRC4C, LRRC59, LRRN1, LUZP2, MAGEH1, MAGI1, MAN1A2, MAP2K4, MAP2K6, MARCKS, MAZ, MCM7, MEST, METTL9, MINAR1, MMADHC, MMP2, MN1, MVP, MYH7B, NDFIP2, NIPA2, NLGN1, NMNAT3, NNAT, NPNT, NPTN, NR4A2, NRBF2, NREP, NRXN3, NUDT4, NUS1, NYAP2, OR2W3, OSMR, OVGP1, P2RY12, PCDH10, PCDH17, PCDH8, PDGFRA, PDHX, PDIA6, PFN2, PGM2L1, PID1, PIP5K1B, PJVK, PLAAT1, PLIN1, PLPPR1, PNMA1, PNPLA7, PPFIA2, PPM1E, PPP1R14C, PPP1R3E, PPP2R5C, PRKCD, PRKCZ, PRMT5, PRPS1, PSD4, PSRC1, PTK2B, PTPN3, PTPRO, RAB15, RAB1A, RAB3C, RABGEF1, RAP2A, RAPH1, RASSF5, RBM23, RFK, RIMS1, RNF150, RNF2, ROBO2, RTL6, SATB1, SCN3A, SCN3B, SCUBE1, SEPTIN1, SERINC3, SERPINA1, SERTAD4, SGTB, SHMT1, SIAH3, SIKE1, SLC10A4, SLC11A1, SLC16A2, SLC2A13, SLC36A1, SLC38A6, SLCO4A1, SMAP1, SMPD3, SNCA, SNX25, SOX4, SPATS2, SPATS2L, SPCS3, SRD5A1, ST6GAL2, STAM, STAU2, STK17A, STRAP, STX12, STYK1, SUB1, SUCLA2, SUPT6H, SYT11, SYT17, TBC1D9, TCP11L1, TFAP2E, THEMIS2, TIGAR, TMCC1, TMEM132B, TMEM132D, TMEM167A, TMEM169, TMEM178B, TMEM184C, TMEM200C, TOMM40L, TP53BP1, TPBG, TRIB2, TRIM58, TRIM67, TTC21A, TTC9, TTL, TUB, U2AF1, UNC13A, USH1C, USP12, USP9X, VWA3A, VWF, WDFY1, WSB2, WWP1, XPR1, ZC4H2, ZCWPW1, ZNF385D, ZNF697, ZNF711

Column: ACEL-24-e70075-s006.xlsx-FC-Unnamed_0
Genes (309): AARD, ACVR2A, ADAM19, ADGRG6, ADRA1D, AGPAT2, AKAP5, AKIRIN2, AKT3, AMN1, ANKRD6, ANO3, APPL1, ARFGEF1, ARHGAP20, ARHGAP32, ARHGEF7, ARL15, ARL2, ARPC5, ARPP19, ASAP1, ATG12, ATXN1, B3GAT1, BHLHE22, BMP4, BRI3BP, BRMS1L, BTBD8, C14orf132, C6orf141, C8orf34, CACNA2D1, CALB1, CAMK4, CAMSAP1, CBLN4, CCNYL1, CCSAP, CDC40, CDC42EP3, CDC7, CDK17, CELF2, CEP68, CGGBP1, CHM, CHRM2, CIMAP3, CITED2, CLASP2, CLOCK, CLU, COMMD2, COMMD4, CPNE8, CRH, CRYL1, CXADR, CYLD, CYRIB, CYTH3, DACT1, DDHD2, DIAPH2, DLEU7, DLG2, DLX1, DMKN, DNAJB5, DNAJC13, DNALI1, DPP7, DR1, DRAXIN, DSG3, DUSP6, DUSP7, DYRK2, EGR1, EGR2, EGR3, ELMOD1, EML1, EPHA4, EPN3, ERFE, EXOC6, FAM163A, FAM184B, FBXO11, FBXO34, FFAR4, FGF17, FILIP1, FLYWCH1, FRMPD2, FSTL3, FYRD1, GABRA5, GLCE, GLRA2, GMFB, GMPR, GNA14, GNB4, GNPTAB, GPR156, GPR160, GPR45, GPX3, GRB2, GRID2, GRIK1, GRIN2A, GRM2, GSG1, GULP1, H2AJ, H2BC12, HCRTR1, HDGFL3, HECTD2, HIVEP2, HOMER2, HRH2, HS3ST1, HSPB8, HUNK, INHBA, JAKMIP2, KCNG1, KCNH5, KCNH7, KCNS1, KCTD16, KIF12, KIF5C, KIT, KITLG, KLF10, KLHL23, LDLRAD4, LGALS3BP, LHX6, LINGO2, LMNA, LRRC7, LRRC8B, MACROD1, MAFB, MAL2, MAN1A1, MAPK8, MAPRE2, MCHR2, MEF2A, MEF2C, MEPCE, METAP1, MINDY4, MOXD1, MSANTD1, MSL1, NCAM2, NECTIN1, NEK2, NELL1, NEURL1B, NMU, NOL3, NOL4L, NPPA, NPTX2, NPTXR, NPY5R, NR4A3, NRIP1, NWD2, OSBP2, OSBPL1A, OSBPL8, OSTN, P2RX6, PAK5, PANK3, PCDHGC5, PDLIM7, PDYN, PENK, PHACTR1, PHF20L1, PIK3C2G, PIK3R2, PLAAT4, PLPPR5, PLXDC1, PNOC, POM121, PPEF1, PPP4R4, PRKG2, PROM1, PRPS2, PTBP3, PTHLH, PTP4A1, PTPN4, PTPRR, PYGB, QPRT, RAB11FIP2, RANBP2, RAP2B, RARB, RASGRF1, RASGRF2, RASGRP1, RASSF3, RECQL5, RELN, RFC3, RFC5, RGMB, RGP1, RGS17, RHBDL3, RHCG, RNF145, ROBO1, S100A6, SBNO1, SCG2, SCN5A, SDHAF2, SETBP1, SEZ6, SFRP2, SFTPC, SGSH, SHD, SHISAL1, SKAP2, SLC25A28, SLC39A6, SLC44A3, SLMAP, SLN, SMARCA2, SMIM43, SOCS5, SOCS7, SORBS2, SOWAHA, SPAG6, SPHKAP, SPIN1, SQLE, SSBP2, SSX2IP, ST8SIA4, STAC2, STARD4, STUM, SYT6, SYTL5, TADA1, TAF6L, TAFA1, TC2N, TECTA, TENM3, TGIF1, THBS1, THSD7A, TM6SF1, TMEM200A, TMEM215, TNFRSF25, TNNT2, TOM1L1, TOX3, TP53I11, TPBGL, TPRN, TRHDE, TRIO, TRPC3, TRPC4, TRUB1, TXNDC16, UBR3, UBXN2B, ULK2, UST, VHL, VLDLR, VWA1, WDR44, XYLT1, YPEL1, ZBTB18, ZFTA, ZNF436, ZNF675, ZNRF1, ZWILCH, ZYX

Column: ACEL-24-e70075-s006.xlsx-SN-Unnamed_0
Genes (281): AAMP, ABCB1, ACER2, ACHE, ACOT7, ACOT8, ACP7, ACSL5, ACSM6, ACTR1A, ADAM12, ADGRL4, AGO2, AHCYL2, ANGPT2, ANK1, ANKK1, ANKRD29, ANO2, ANXA13, AP2S1, APEX1, APMAP, APOBEC2, ARMC3, ARSK, ATAT1, ATP10A, ATP2A3, ATP6V0D1, AURKA, BCL11B, BCS1L, BEX3, BMP8A, BYSL, C12orf56, C19orf53, C5orf34, CA13, CAB39L, CACNA2D2, CAV1, CAV2, CAVIN2, CCDC127, CCNB2, CD226, CD2BP2, CD6, CDKN2B, CEMIP2, CENPI, CEP128, CFAP251, CLDN10, CLIP3, CLPTM1, CNIH3, COG4, COL3A1, COPS6, CORO2A, CPA2, CPLANE1, CPLX2, CRKL, CTSF, CTXN1, CUEDC2, CYC1, CYP27C1, CYP2E1, CYP2S1, CYSLTR2, DCDC1, DDIT3, DDX46, DENND6A, DLL4, DMBT1, DRD2, DRP2, EDNRB, EIF6, ELOVL7, EMILIN2, EN1, EOGT, ERG, ETS2, EYS, F11R, FABP5, FAM76A, FBXO4, FBXW12, FCGR2C, FITM2, FKBP11, FKBP4, FLT1, FNIP2, FOXN3, FSD1, FST, FXR2, GABRA6, GABRE, GBA1, GJC1, GK5, GLB1L2, GPNMB, GPR141, GPR161, GPRC5A, GPS1, GRAMD2A, GRIA3, HCFC1R1, HERC6, HMBOX1, HRAS, HTR1F, HYCC1, IFT122, IFT25, IGF2BP2, IGFBP4, INSYN1, INTS10, INTU, ITGA1, JAKMIP1, JARID2, KATNBL1, KCND3, KCNQ4, KCTD21, KCTD6, KEL, KIAA0040, KLHL25, LAMA4, LCP2, LETM2, LIX1L, LPO, LRCH1, LSG1, LTB4R, MANEAL, MAP1LC3A, MAPK13, MAPK14, MCM6, MDFI, MDH2, MECOM, MICAL2, MPP3, MS4A7, MSR1, MUL1, MYG1, MYO1A, N4BP1, NANOS3, NCAPG, NCKAP5, NDUFA2, NDUFA7, NEK5, NEU1, NKAIN3, NMB, NOC4L, NOMO2, NR2C2, NSUN5, NTN1, NTSR1, OAZ1, OST4, PADI1, PAXIP1, PCDHGB2, PCDHGC3, PIN1, PIP, PLCH1, PLCXD2, PLD3, PLEKHG1, PMFBP1, PODXL, POLR2C, POLR2L, PPP1R15A, PPRC1, PRDX2, PRKCH, PSMC4, PSMD4, PTK6, PTPN2, PYCR1, PYGL, RAP1GAP, RBM25, RCAN2, RELL1, RNF25, ROBO4, RSPH4A, RSPO2, RTL9, SART3, SCARB1, SCO1, SDC1, SEMA6D, SERPINA5, SERPINB9, SESTD1, SF3B5, SIGLEC9, SLC12A7, SLC18A2, SLC24A1, SLC25A29, SLC25A30, SLC25A37, SLC27A6, SLC2A2, SLC5A7, SLC6A3, SLC6A4, SLITRK5, SNRPA1, SNURF, SORD, SP100, SPOCD1, SRARP, SREK1, ST3GAL1, STARD8, STX2, SYTL3, TAS2R39, TBC1D8B, TCERG1, TENT4A, TH, THAP8, TMEM208, TMEM255A, TNFRSF10A, TNNI3K, TOMM40, TRPC6, TRPV6, TSPAN19, UGGT2, UQCRC1, WDR46, WHAMM, WRN, XRCC2, YIF1B, ZC3H6, ZIC3, ZMYND8, ZNF19, ZNF398, ZNF497, ZNF503, ZNF551, ZNF805

Column: ACEL-24-e70075-s009.xlsx-reset-Unnamed_1
Genes (840): ABCC3, ABCC9, ABLIM3, ACAN, ACOXL, ACTA2, ACVRL1, ADAM12, ADAMTS19, ADAMTS2, ADAMTS20, ADAMTSL1, ADCY2, ADCYAP1R1, ADGRD1, ADGRF5, ADGRG5, ADGRL3, ADGRV1, ADRA1B, ADRA2B, AGTR1, AHNAK, AHNAK2, AHRR, AIF1L, AKR1C1, AKR1C2, ALDH3B1, ALPG, ALPK2, ALPL, ANKRD18A, ANKRD34B, ANO5, ANOS1, ANPEP, ANXA1, ANXA2, APBB1IP, APCDD1L, APOE, APOL1, APOL3, APOL6, ARAP2, ARHGAP24, ARID5B, ARK2C, ART5, ATCAY, ATOH8, ATP10A, ATP1A2, ATP1B2, ATRNL1, B3GALT1, B3GAT1, B3GNT7, BDKRB1, BEND4, BEX2, BGN, BHMT2, BICC1, BMP4, BMP7, BMPER, BNC1, BSPRY, BST1, C11orf87, C13orf42, C1orf210, C2CD4C, C6orf141, CA14, CACNA1H, CACNG7, CADM2, CALB1, CALHM5, CALN1, CAMKV, CAPN6, CARD11, CASP4, CASS4, CATSPER1, CAV1, CAV2, CAVIN1, CAVIN2, CBLC, CCDC160, CCDC80, CCDC85A, CCDC88C, CCDC89, CCDC92, CCDC9B, CCIN, CCM2L, CCN2, CCN4, CCN5, CD1D, CD200, CD248, CD274, CD44, CDH1, CDH11, CDH13, CDH3, CDHR1, CDKN1A, CDKN2A, CDKN2B, CDKN2C, CECR2, CEMIP, CER1, CERCAM, CFAP299, CFAP95, CFH, CFTR, CGN, CH25H, CHGA, CHP2, CHST4, CHST9, CKMT1A, CKMT1B, CLDN10, CLDN6, CLEC11A, CLEC2B, CLEC3B, CLIC3, CLIP4, CMKLR2, CNMD, CNTN1, CNTN3, CNTNAP2, CNTNAP3, COBL, COL12A1, COL15A1, COL1A1, COL1A2, COL2A1, COL3A1, COL5A1, COL6A2, COL6A3, COL8A1, COL9A1, COMP, COPZ2, COX7A1, CPA4, CPED1, CPVL, CR2, CRABP1, CRACD, CRIP1, CRIP2, CRIPTO, CRIPTO3, CRISPLD1, CRYAB, CRYBG2, CSF2RB, CSGALNACT1, CSRP1, CTNND2, CTSV, CXADR, CXXC4, CYBRD1, CYP26A1, CYP2S1, DAB2, DAZL, DCAF12L1, DCLK2, DCN, DCX, DDR2, DDX25, DENND1C, DIO2, DIRAS3, DISP3, DKK1, DLC1, DLK1, DLX1, DMRTA1, DNMT3B, DPP10, DPPA2, DPPA4, DPT, DPYD, DPYSL5, DSC2, DSC3, DSG2, DTX1, EBF1, ECM1, EDNRB, EFEMP1, EFEMP2, EGLN3, EHBP1L1, EHD2, ELAVL2, ELF3, ELN, ELOVL7, EMILIN1, EMP1, EMP3, EMX2, EN1, ENG, ENPP5, EPAS1, EPCAM, EPGN, EPHA7, EPHA8, ERC2, ERVH48-1, ESM1, ESPN, ESRP1, EVA1A, FABP7, FAM110C, FAM124A, FAM180A, FAM184A, FAP, FBLN5, FBN1, FBN3, FBXL8, FBXO32, FCRLA, FEZF1, FGD5, FGF12, FGF14, FGF19, FGF5, FGF7, FGL2, FKBP9, FLG, FLNC, FMN2, FMOD, FN1, FNDC1, FOSL2, FOXA3, FOXC1, FOXC2, FOXD1, FOXD3, FOXF1, FOXF2, FOXH1, FOXI3, FOXL1, FREM2, FRMD6, FSTL4, FUT9, FXYD6, FZD3, GABBR2, GABRP, GALNT13, GALNT17, GALNT5, GAS6, GASK1B, GATA2, GATA6, GBP1, GBP2, GBP3, GBP5, GCNT2, GDF3, GDF6, GDNF, GLB1L3, GLIPR1, GLT1D1, GNG11, GPC3, GPM6B, GPRC5A, GREB1, GREM1, GREM2, GRHL2, GRIA4, GRID2, GRPR, GUCA1A, HAND2, HAPLN1, HCN4, HERC5, HES3, HESX1, HEY2, HIC1, HLA-DOA, HLA-DQB1, HLA-DRB1, HNF4G, HOOK1, HOXA1, HOXA10, HOXA11, HOXA9, HOXB2, HOXB3, HOXB4, HOXB6, HOXB7, HOXC4, HOXC6, HOXC8, HOXC9, HOXD10, HOXD11, HOXD3, HOXD8, HOXD9, HPGD, HPN, HRCT1, HRH1, HRK, HS3ST4, HS6ST2, HSPB3, HSPB6, HSPB7, HTR2A, HTR3A, ICA1, IDO1, IFI44, IGDCC3, IGFBP3, IGFBP6, IGFBP7, IGLON5, IGSF1, IGSF21, IGSF3, IGSF9B, IHO1, IL13RA2, IL1R1, IL21R, IL6, IL7R, INAVA, INSYN2B, IQGAP2, IRS4, ISLR, ITGA11, ITGA8, ITGB2, ITGBL1, ITLN2, ITM2A, JAKMIP2, JCAD, JPH1, KCNA6, KCNE4, KCNG3, KCNH8, KCNJ11, KCNK12, KCNK2, KCNK5, KCNN2, KCNQ2, KCTD8, KDF1, KHDRBS2, KIF1A, KIF26A, KIRREL3, KLF2, KLHDC7A, KLHL14, KLHL4, KLKB1, KRT14, KRT16, KRT34, KRT7, KRT80, L1TD1, LAD1, LAMA4, LAMC3, LARGE2, LCK, LEFTY2, LGALS1, LGALS3, LHFPL4, LHFPL6, LHX5, LHX9, LIMS2, LIN28A, LIN28B, LINGO1, LIX1, LIX1L, LMNA, LMO7, LMOD1, LOX, LOXL4, LPAR3, LPAR4, LPL, LPXN, LRAT, LRP2, LRRC15, LRRN1, LRRN4CL, LRRTM1, LRRTM4, LTBP2, LUM, LURAP1L, LUZP2, LY6K, LY96, MACC1, MAL2, MALL, MAP1A, MAP3K21, MAP3K7CL, MAPK4, MARCHF4, MAT1A, MATK, MBNL2, MCF2L2, MDGA2, MEGF10, MERTK, MFAP5, MGAT4C, MGLL, MICAL2, MMP2, MMP9, MOK, MOXD1, MPPED2, MR1, MSI1, MSRB3, MSTN, MSX1, MT1E, MT1M, MT2A, MTUS1, MVP, MXRA8, MYCN, MYH14, MYO3A, MYO5C, MYOF, MYPN, NALF2, NANOG, NANOGP8, NBL1, NDRG1, NEK7, NELL2, NETO1, NFIC, NFIX, NGF, NKAIN1, NKAIN4, NKX2-6, NLGN4X, NLRP12, NLRP2, NMRK2, NMU, NNMT, NODAL, NOG, NOS1, NOVA2, NPFFR2, NPR3, NPY1R, NPY5R, NR6A1, NRARP, NRN1, NRP1, NRXN1, NT5E, NTS, NUP210, NUP62CL, NUPR1, OLR1, OSMR, OSR1, OSR2, OTX2, OVOL2, OXTR, P2RY1, P2RY6, P4HA2, P4HA3, PACSIN1, PAH, PALD1, PARD6B, PARP3, PCDH11X, PCDH20, PCDH8, PCYT1B, PDCD1LG2, PDE1C, PDE3B, PDE7B, PDE9A, PDGFRA, PDGFRB, PDZD4, PGM5, PHF21B, PI15, PI16, PKIB, PKP2, PLA2G3, PLA2G7, PLAAT5, PLAC9, PLCH1, PLP1, PLP2, PLPP4, PLXNB3, PMP22, PNPLA5, PODN, PODNL1, POSTN, POU3F1, POU5F1, PPP1R16B, PPP1R1A, PPP1R3C, PRDM14, PRDM8, PRELP, PREX2, PRKCB, PRKCQ, PRODH, PROM1, PRR16, PRRX1, PRRX2, PRSS23, PRSS8, PRXL2A, PSG2, PSG4, PSG5, PTCHD1, PTGFR, PTGIR, PTGS2, PTPN5, PTPN6, PTPRD, PTPRZ1, PTX3, PURG, PXDC1, RAB19, RAB25, RAB39A, RAB3C, RAC2, RAET1E, RASEF, RASL12, RBP1, RCN3, RGS4, RHOJ, RIMKLA, RIMS1, RIN2, RNF175, RPRM, RTL1, RUNX1, RYR1, S100A16, S100A3, S100A4, S100A6, SACK1B, SACK1F, SALL2, SALL4, SAMD9, SAMD9L, SBK1, SCD5, SCG3, SCGB3A2, SCN4A, SCNN1G, SDK1, SEC14L5, SELENOV, SELPLG, SEMA3C, SEMA5B, SEMA6A, SEMA6B, SEPTIN3, SERPINB2, SERPINB7, SERPINB8, SERPINE1, SERPINE2, SFRP4, SFXN3, SGCA, SGCD, SGCG, SGSM1, SHISA6, SHISA9, SHISAL2B, SHOX2, SLAIN1, SLC16A10, SLC16A12, SLC16A3, SLC1A6, SLC1A7, SLC24A2, SLC27A2, SLC30A4, SLC35F1, SLC6A17, SLC7A2, SLC7A3, SLC8A1, SLC8A2, SLCO1A2, SLCO4C1, SLFN11, SLIT3, SLITRK3, SMIM24, SMPD1, SMPDL3B, SNAI2, SNCA, SNX10, SORCS1, SOX11, SOX2, SOX21, SP100, SPARC, SPHK1, SPINK5, SPINT1, SPOCD1, SPOCK1, SPSB4, SPTSSB, SQOR, SRGN, SRPX2, SSTR1, ST14, ST6GAL1, ST8SIA3, STING1, STON2, SULF1, SYK, SYNC, SYNE1, SYNE3, SYNPO2, SYT10, SYT13, SYT15, SYT4, SYT6, TACR3, TAFA4, TBX18, TBX2, TBX3, TBX5, TCEA3, TCEAL5, TENM2, TERT, TESC, TEX15, TFCP2L1, TFPI2, TGFBI, TGM2, THBD, THBS1, THSD1, TICAM1, TIMP1, TIMP2, TIMP3, TIPE3, TJP3, TM4SF1, TMC6, TMEM119, TMEM125, TMEM204, TMPRSS2, TNFRSF11B, TNFRSF14, TNFSF11, TNIP3, TNNI3, TNS1, TOX3, TPD52, TRADD, TRDN, TRIM54, TRIM71, TRPM6, TRPV2, TSPO, TTLL6, TTYH1, TUNAR, TWIST1, TWIST2, UBA7, UGT3A1, UGT3A2, UGT8, ULBP2, UNC5D, USP44, VAMP5, VANGL2, VASH2, VASN, VDR, VEGFC, VENTX, VIM, VIT, VRTN, VSIR, VSTM4, VWDE, WDR72, WFDC1, WFDC2, WNK2, WNK3, WNT2, WNT5B, WSCD1, XAF1, XKR4, XKR7, YBX2, ZDHHC22, ZEB1, ZFP42, ZFR2, ZIC2, ZIC3, ZIC5, ZNF208, ZNF503, ZNF711, ZNF728, ZNF729, ZNF98, ZNF99, ZSCAN10
